Paper: PMC8093208
Source: Rummagene, which extracts columns of genes from supplementary tables. Genes are given as human symbols even where the study used another organism, and not in the table's order.

Column: 41423_2020_518_MOESM3_ESM.xlsx-CpGListAnnotated_HSTL_full-UCSC_REFGENE_NAME; 41423_2020_518_MOESM3_ESM.xlsx-PC1_CpG_contribution-UCSC_RefGene_Name; 41423_2020_518_MOESM3_ESM.xlsx-PC2_CpG_contribution-UCSC_RefGene_Name
Caption: loci showed a negative correlation (Pearson correlation coefficient range: −0.9907 to −0.9916) (Supplementary Table **S2**)  Supplemental Table S2
Genes (116): KIF26A, KRT12, FCRL4, OLFM4, TC2N, EFR3B, LCN2, HRC, TBC1D24, RNF220, MYBPH, CHRM3, CYP27C1, SPOCK1, SLC46A2, EBF1, SGCZ, FAM3D, SLC6A18, MYT1L, DAAM2, FHOD3, MMEL1, IL36G, FSTL4, TUBB2B, KCP, PYY, DLX3, ALPK2, TIFAB, ZBTB42, RASA3, HPCA, KRTAP4-5, WASF3, PER3, SYT8, FAM53A, RPL29, PEX7, C1QA, DIP2C, CHD5, PSPN, UNC5CL, ARK2C, NFIX, GRB14, KNDC1, LMOD1, BICDL2, LSAMP, GAPT, PTPN14, TAS1R2, STRA8, TIAM1, CNIH3, SPINK7, MEIS1, JPH2, TCP10L, USP36, TNXB, DENND2B, MCF2L2, COL5A1, TIMP2, LCN8, PTRH1, PLEKHA7, PRKAR2B, NLK, MAPKAPK3, SHANK2, ATP8A2, PARD3, ESRRB, ADCY5, CPN2, CCDC27, FAM241B, A4GALT, CLVS1, SORBS2, MAPK6, SFTPD, RIMBP2, KLK6, ADAMTS16, PHLDB1, EBF3, RBM47, CCBE1, LRIT1, TBC1D16, CDH2, ESS2, MAGEC1, SPATA16, MEGF6, WDR54, TRIM15, MACROD1, SLC6A5, CLINT1, VSTM1, KCTD10, IDUA, CTCFL, DLST, TBXT, ACP3, CRHBP, SLC38A5
